Paper: PMC11467156
Gene lists read by software from the paper's tables and supplementary files (Rummagene). Names were converted to human gene symbols, whatever the organism studied; row order is not kept.

Column: 12672_2024_1431_MOESM2_ESM.xlsx-Sheet1-Supplemental_Table_1_The_primer_sequences
Genes (5): FTL, GPX4, HMOX1, NQO1, SLC7A11
